Paper: PMC12238838
Gene lists read by software from the paper's tables and supplementary files (Rummagene). Names were converted to human gene symbols, whatever the organism studied; row order is not kept.

Column: EJI-55-e51948-s001.pdf-6-Antigen
Genes (20): KLRK1, FAS, KLRC2, TNF, ENTPD1, CCR7, IL7R, CD8A, CXCR5, CD27, HNF1A, NCAM1, CD38, PTPRC, CXCR3, CD28, IL2, CD4, CCR6, B3GAT1
